Paper: PMC10070453 (part 3 of 3)
Source: Rummagene, which extracts columns of genes from supplementary tables. Genes are given as human symbols even where the study used another organism, and not in the table's order.

Column: 41467_2023_36764_MOESM10_ESM.xls-1-Unnamed_0
Caption: THY1, LUM, myofibroblasts (MYOZ2, MYL2), and valvular-like cells32–34 (SOX9, POSTN; Fig. 5g–i; Supplementary Data **7**)  Supplementary Data 7
Genes (1729): A2M, ABCA1, ABCA8, ABCC9, ABCE1, ABCG1, ABHD17A, ABHD18, ABLIM1, ABRACL, ACO2, ACOT11, ACOT13, ACOT9, ACTA2, ACTB, ACTC1, ACTG1, ACTN2, ACTN4, ACTR3, ADAM10, ADAM12, ADAM15, ADAM23, ADAMTS12, ADAMTS19, ADAMTS7, ADAMTS9, ADD3, ADGRA2, ADGRB2, ADGRF5, ADGRL2, ADGRL4, ADRM1, AEBP1, AFAP1L1, AFDN, AGL, AHCY, AHNAK, AKAP1, AKAP12, AKIRIN1, ALB, ALDOA, ALPK2, ALPK3, ANAPC16, ANGPT2, ANGPTL4, ANK2, ANK3, ANKH, ANKRD11, ANKRD50, ANP32E, ANTXR1, ANTXR2, ANXA1, ANXA11, ANXA2, ANXA3, ANXA5, ANXA6, AP1S1, AP1S2, AP2S1, APLN, APLNR, APLP2, APOBEC2, APOE, APOLD1, APP, APRT, ARF4, ARHGAP18, ARHGAP29, ARHGAP5, ARHGDIA, ARHGDIB, ARHGEF7, ARID3A, ARID5B, ARL2, ARL4C, ARL6IP1, ARL6IP5, ARMC9, ARPC1B, ARPC2, ARPC3, ARPC4, ARPC5, ARPC5L, ARRDC3, ASAH1, ASAP1, ASAP2, ASB2, ASPH, ASPM, ATAD2, ATOX1, ATP11A, ATP11C, ATP13A3, ATP1B1, ATP1B2, ATP1B3, ATP2A2, ATP2B1, ATP2B4, ATP5F1A, ATP5F1B, ATP5MC1, ATP5MC3, ATP5PF, ATP5PO, ATP6AP2, ATP6V0B, ATP6V0E1, ATP6V1E1, ATP6V1F, ATPAF1, ATXN1, B2M, B3GALT2, BAALC, BACE2, BAMBI, BASP1, BAX, BCAM, BCAP31, BCAR1, BCL10, BCL6B, BCL7C, BEX1, BGN, BID, BMP5, BMP7, BMPR1A, BNIP2, BNIP3, BNIP3L, BRI3, BTBD3, BTG2, BTG3, BZW1, BZW2, C11orf96, C12orf57, C12orf75, C14orf180, C1GALT1C1, C1QBP, C1QTNF6, C1orf105, C1orf21, C1orf54, C7, CA2, CACHD1, CACNA1A, CACNA1C, CACNB2, CADM1, CADPS, CALCRL, CALD1, CALM1, CALM2, CALR, CALU, CAMK2D, CAMK4, CAP1, CAP2, CAPN2, CAPZA2, CARD8, CARHSP1, CASP4, CASZ1, CAV1, CAV2, CAVIN1, CAVIN3, CBX5, CBX6, CCDC102B, CCDC141, CCDC3, CCDC50, CCDC69, CCDC80, CCDC85B, CCL2, CCL21, CCN1, CCN2, CCNB1, CCNB2, CCND1, CCND2, CCT2, CCT3, CCT5, CCT8, CD109, CD276, CD34, CD36, CD40, CD44, CD47, CD55, CD63, CD81, CD9, CD93, CD99, CDC37, CDC42EP1, CDC42EP2, CDC42EP3, CDC42EP5, CDH11, CDH13, CDH19, CDH2, CDH5, CDK1, CDK17, CDK4, CDK6, CDKN1A, CDKN1C, CDKN2A, CDKN3, CEBPB, CEBPD, CELF1, CELF2, CEMIP2, CENPF, CENPK, CENPW, CFH, CFL1, CFL2, CFLAR, CGNL1, CHCHD10, CHCHD7, CHD4, CHD9, CHMP4B, CHPF, CHRM2, CHRM3, CHST15, CHSY1, CIRBP, CITED2, CITED4, CKM, CKMT2, CKS1B, CKS2, CLDN1, CLDN5, CLEC11A, CLEC14A, CLEC2B, CLIC1, CLIC4, CLTA, CLU, CMTM3, CMTM6, CMYA5, CNIH4, CNN1, CNN3, CNTFR, COL11A2, COL12A1, COL13A1, COL14A1, COL15A1, COL18A1, COL1A1, COL1A2, COL21A1, COL3A1, COL4A1, COL4A2, COL4A4, COL4A5, COL4A6, COL5A1, COL5A2, COL6A1, COL6A2, COL6A3, COL6A6, COL8A1, COL9A2, COL9A3, COLEC11, COMMD4, COPE, COPRS, COPS6, COQ8A, CORIN, CORO1B, CORO6, COTL1, COX14, COX17, COX5A, COX5B, COX7B, COX7C, COX8A, COXFA4, CPE, CPEB4, CPNE2, CPNE8, CPXM1, CPXM2, CRABP2, CREM, CRIM1, CRIP2, CRLS1, CRMP1, CRTAC1, CRTAP, CRYAB, CS, CSRP2, CSRP3, CST3, CSTB, CTNNA3, CTSB, CTSC, CTSD, CTSK, CTSL, CTSV, CTTN, CXADR, CXCL12, CXCL14, CXCR4, CXXC5, CYB5A, CYBA, CYBRD1, CYCS, CYP1B1, CYRIB, CYSLTR1, CYTL1, CYYR1, DACT3, DAD1, DAG1, DBN1, DCAF6, DCBLD2, DCN, DDAH2, DDIT4, DDOST, DDR2, DDX21, DEK, DENND5B, DGCR6, DGKD, DGKH, DGKI, DGUOK, DHRS7, DIAPH2, DIPK1B, DIXDC1, DKK1, DKK3, DLD, DLG1, DLK1, DLL4, DMD, DMKN, DNAJA1, DOCK4, DOCK6, DOK5, DPYSL2, DSP, DST, DSTN, DTYMK, DUSP1, DUSP5, DUSP6, DUT, DYNLT1, DYRK2, DYSF, EBF1, EBF2, ECHDC2, ECM1, ECSCR, EDIL3, EDNRA, EDNRB, EEF1A1, EEF1A2, EEF1B2, EEF2, EFEMP2, EFNA1, EFNA5, EFNB2, EFNB3, EGFL7, EGFR, EGR1, EGR2, EGR3, EHD3, EHD4, EIF1, EIF2S2, EIF3D, EIF3E, EIF3F, EIF3L, EIF4A1, EIF4A2, EIF4B, EIF4EBP1, EIF5, EIF5A, EMCN, EMILIN1, EMILIN2, EMP1, EMP2, EMP3, ENAH, ENDOD1, ENG, ENO1, ENO3, ENPEP, ENTPD1, ENTREP1, EPB41L3, EPHA3, EPS15, EPS8, ERBB2, ERBB4, ERG, ERP29, ESAM, ESM1, ETFB, ETS1, ETS2, EVA1B, EVL, EXOC3L1, EXOC3L2, EXT1, EZR, F2R, F2RL3, FABP3, FABP5, FAH, FAM107B, FAM110B, FAM171B, FAM20A, FAM229B, FAM241A, FAM43A, FARP1, FAT1, FBLIM1, FBLN1, FBLN2, FBN1, FBN2, FBXO32, FBXO40, FBXW7, FCGRT, FDFT1, FDPS, FGF12, FGF13, FHL1, FHL2, FHOD3, FIGN, FILIP1, FITM1, FJX1, FKBP1A, FLI1, FLNC, FLT1, FMNL2, FN1, FOS, FOXC1, FOXO1, FOXP1, FPGT-TNNI3K, FREM1, FREM2, FRMD3, FRMD4A, FRZB, FSCN1, FSTL1, FTH1, FTL, FUOM, FUT8, FXYD1, FXYD5, FXYD6, FZD1, FZD4, G0S2, G3BP1, GAB1, GADD45A, GADD45B, GALNT2, GAMT, GAP43, GAPDH, GAS6, GAS7, GASK1B, GATA4, GATA6, GBE1, GBP2, GBP4, GCLM, GDF15, GFOD1, GGH, GIMAP4, GJA1, GJA3, GJA4, GLIPR2, GLRX, GMDS, GMFG, GMNN, GMPR, GNAI1, GNAI2, GNAI3, GNAS, GNG11, GNG12, GNG5, GOT1, GOT2, GPC1, GPC3, GPM6B, GPR4, GPRIN3, GPX1, GPX4, GRN, GSN, GSTM3, GSTO1, GSTP1, GUCY1A1, GUCY1A2, GUCY1B1, GUK1, GULP1, GYG1, GYPC, H2AJ, H2AZ1, H3-3A, H3-3B, H4C3, HACD1, HADHB, HAGH, HAND1, HAND2, HAPLN1, HAS2, HBEGF, HDDC2, HDLBP, HECW2, HELLS, HEPH, HES1, HES4, HEXB, HEY1, HGF, HHATL, HHEX, HIF3A, HIGD1A, HINT1, HIPK2, HIPK3, HLA-A, HLA-B, HLA-C, HLA-DPB1, HLA-E, HLX, HM13, HMGA2, HMGB1, HMGB2, HMGB3, HMGN1, HMGN2, HMGN3, HMOX2, HNMT, HNRNPA1, HNRNPF, HOMER1, HOMER2, HOMER3, HOPX, HRAS, HRC, HS2ST1, HS3ST1, HS3ST3B1, HSDL2, HSP90AB1, HSP90B1, HSPA8, HSPB1, HSPB3, HSPB7, HSPG2, HTRA1, HYAL2, ICAM2, ID1, ID2, ID3, ID4, IER2, IER3, IER5L, IFI16, IFI27L2, IFI6, IFIT3, IFITM2, IFITM3, IGF2, IGFBP2, IGFBP3, IGFBP4, IGFBP5, IGFBP7, IL11RA, IL1R1, IL32, IL33, IL3RA, IL4R, IL6ST, ILF2, INKA1, INO80C, INPP4B, INTS6L, IPO11, IQGAP1, IQGAP2, IRF2BP2, IRX4, ISG15, ISLR, ISYNA1, ITGA1, ITGA11, ITGA2, ITGA5, ITGA6, ITGA8, ITGAV, ITGB1BP2, ITGB5, ITM2A, ITM2B, ITM2C, ITPR3, ITPRID2, ITSN2, IVNS1ABP, JAG1, JAG2, JCAD, JPH2, JPT1, JUN, JUNB, JUND, KANK2, KANK3, KAT6B, KAZN, KCNH2, KCNJ2, KCNK1, KCNK6, KCNN2, KCNN3, KCNQ5, KCTD12, KDELR1, KDM6A, KDR, KIAA0232, KIDINS220, KIF13A, KIF20B, KIF21A, KIF26B, KIF5B, KITLG, KLF2, KLF3, KLF6, KLHL24, KLHL4, KLHL41, KPNA2, KRT18, KRT8, KTN1, LAMA2, LAMA4, LAMB2, LAMC1, LAMP2, LAMTOR1, LAPTM4A, LAPTM4B, LAPTM5, LBH, LDB2, LDB3, LDHA, LDHB, LGALS1, LGALS3, LGALS3BP, LGI2, LGR4, LHFPL2, LHFPL6, LHX2, LIFR, LIMA1, LIMCH1, LIMD2, LIMS1, LIMS2, LITAF, LMBR1, LMNA, LMNB1, LMO2, LMO4, LMO7, LNPEP, LOXL1, LOXL2, LPAR6, LRP1, LRP10, LRRC10, LRRC17, LRRC39, LRRC49, LRRC8C, LRRN3, LSAMP, LSM3, LTBP1, LTBP3, LTBP4, LUM, LUZP1, LXN, LY6E, LYN, LYPLA1, LYRM4, LYSMD2, LYVE1, MACF1, MACROH2A1, MAD2L1, MAF, MAFB, MAGED1, MAGED2, MALL, MAN1C1, MANF, MAP1B, MAP1LC3A, MAP1S, MAP2K1, MAP3K1, MAP3K11, MAP3K20, MAP4K4, MARCKS, MARCKSL1, MASP1, MAT2A, MATN2, MB, MBNL1, MCAM, MCC, MDH1, MDK, MECOM, MEF2A, MEF2C, MEST, METRN, MEX3A, MFAP2, MFAP4, MGP, MGST1, MGST2, MGST3, MICAL2, MIF, MINDY2, MITF, MKRN1, MLEC, MLF1, MLIP, MLLT1, MLLT11, MMP1, MMP14, MMP15, MMP2, MMP9, MMRN2, MOAP1, MOB3B, MOSPD1, MOXD1, MPC2, MPDZ, MPG, MPV17, MRAS, MRC2, MRPL15, MRPL33, MRPL52, MRPS6, MSI2, MSL3, MSN, MSRB3, MT-ATP6, MT-CO1, MT-CO2, MT-CO3, MT-CYB, MT-ND1, MT-ND2, MT-ND3, MT-ND4, MT-ND4L, MT-ND5, MT-ND6, MTFR1L, MTSS1, MTURN, MTUS1, MTUS2, MYBPC3, MYCBP2, MYCT1, MYDGF, MYH10, MYH6, MYH7, MYH7B, MYH9, MYL12A, MYL12B, MYL2, MYL3, MYL4, MYL6, MYL7, MYL9, MYLIP, MYLK, MYO10, MYO1D, MYO1E, MYO6, MYOCD, MYOM1, MYOZ2, MZT2A, NAA10, NAP1L1, NARF, NASP, NAV1, NBL1, NBPF10, NCAM1, NCK2, NDRG1, NDRG2, NDRG4, NDST1, NDUFA5, NDUFB5, NDUFS1, NDUFS6, NDUFV2, NEBL, NEDD9, NEK6, NEK7, NES, NETO2, NEXN, NFE2L1, NFIA, NFIB, NFKBIA, NGFR, NHERF2, NIBAN1, NICOL1, NID1, NID2, NIPSNAP2, NKD2, NKX2-5, NLGN4X, NME1, NNT, NOL4L, NOP10, NOP53, NOS3, NOSTRIN, NOTCH2, NOVA2, NPC2, NPDC1, NPM1, NPNT, NPTN, NPW, NPY1R, NQO1, NR2F2, NR4A1, NR4A2, NR5A2, NREP, NRGN, NRP2, NT5E, NTAN1, NTM, NTRK2, NTS, NUCKS1, NUCLEOLIN, NUDT1, NUDT14, NUDT4, NUSAP1, OBSCN, OBSL1, OCIAD2, ODC1, OIT3, OLFML3, OPTN, ORC6, OSBPL10, OSBPL1A, OST4, P4HA1, P4HA2, P4HB, PAFAH1B3, PAG1, PAK2, PALD1, PALLD, PALM2AKAP2, PAM, PARD6B, PARVB, PBX1, PBX3, PCBD1, PCDH12, PCDH17, PCDH18, PCDH20, PCDH7, PCDH9, PCLAF, PCNA, PCOLCE, PCSK6, PDE4DIP, PDGFA, PDGFB, PDGFD, PDGFRA, PDGFRB, PDHA1, PDIA3, PDIA6, PDK1, PDK4, PDLIM1, PDLIM3, PDLIM4, PDLIM5, PDZRN3, PEA15, PEBP1, PEG10, PELO, PERP, PFDN2, PFDN5, PFKM, PFKP, PFN1, PGAM2, PGAP1, PGK1, PGLS, PGM1, PGM2L1, PGRMC1, PGRMC2, PHACTR2, PHB2, PHGDH, PHKB, PHLDA1, PHLDA2, PHTF2, PIEZO2, PIK3C2A, PIK3R1, PIM3, PITPNC1, PKIA, PKIB, PKIG, PKM, PKP2, PLAC9, PLAGL1, PLAT, PLAUR, PLCXD3, PLD3, PLEKHA1, PLEKHG1, PLEKHO1, PLIN2, PLK2, PLN, PLOD2, PLP2, PLPP1, PLPP2, PLPP3, PLS3, PLTP, PLVAP, PLXDC2, PLXNA2, PLXNB2, PLXND1, PMEPA1, PNP, PNRC1, PODXL, POLR2L, POMP, PON2, POPDC1, POPDC2, POSTN, PPDPF, PPIA, PPIB, PPIC, PPM1F, PPM1K, PPP1R12B, PPP1R14A, PPP1R14B, PPP1R14C, PPP1R15A, PPP1R16A, PPP1R18, PPP1R1A, PPP1R3A, PPP1R3B, PPP1R9A, PPP2R2A, PPP2R3A, PPP2R3B, PRC1, PRCP, PRDM1, PRDX1, PRDX2, PRDX4, PRELID1, PREX1, PRICKLE1, PRKAA2, PRKCB, PRKCH, PRKD2, PRKG1, PRMT1, PRNP, PROCR, PROX1, PRRX1, PRSS23, PRSS35, PSAP, PSD3, PSMA3, PSMA4, PSMA7, PSMB1, PSMC4, PSMD7, PSMD8, PTEN, PTGDS, PTGFRN, PTGR3, PTK2, PTMA, PTMS, PTN, PTP4A3, PTPN4, PTPRB, PTPRD, PTPRE, PTPRK, PTPRM, PTPRS, PTS, PTTG1, PTTG1IP, PWWP3B, PXDN, QKI, QPRT, QSOX1, RAB11A, RAB13, RAB27B, RAB32, RAB34, RAB38, RAB3IP, RAB5C, RABAC1, RAC1, RACK1, RAD21, RALA, RAMP1, RAMP2, RANBP1, RAP1B, RAP2A, RAP2B, RAPGEF2, RAPGEF5, RASAL2, RASGRP3, RASIP1, RASSF2, RASSF4, RBFOX1, RBM20, RBM24, RBM3, RBM38, RBMS3, RBP1, RBP7, RBPMS, RBPMS2, RCAN2, RCN1, RCN2, RDX, REEP1, REEP5, RER1, RFLNB, RGL2, RGS10, RGS16, RGS2, RGS3, RGS4, RGS5, RHOA, RHOC, RHOQ, RIN2, RNASE1, RND3, RNF115, RNF150, RNF207, RNF24, RNF7, ROBO1, RORA, RPGR, RPL10, RPL10A, RPL11, RPL12, RPL13, RPL13A, RPL14, RPL15, RPL18, RPL18A, RPL19, RPL27A, RPL28, RPL29, RPL3, RPL30, RPL31, RPL32, RPL34, RPL35, RPL36, RPL37, RPL38, RPL5, RPL6, RPL7, RPL7A, RPLP0, RPLP2, RPN2, RPS11, RPS12, RPS14, RPS15, RPS15A, RPS19, RPS2, RPS21, RPS25, RPS26, RPS27, RPS27L, RPS3, RPS3A, RPS4X, RPS5, RPS6, RPS6KA2, RPS7, RPS8, RPS9, RRAD, RRAS, RRBP1, RRM1, RRM2, RTL8B, RTL8C, RTN4, RUNX1T1, RYR2, S100A10, S100A11, S100A13, S100A16, S100A4, S100A6, S100B, S1PR1, SAMTOR, SASH1, SAT1, SAV1, SBDS, SCAMP5, SCARB2, SCARF1, SCN3B, SCPEP1, SDC2, SDC3, SDCBP, SDHA, SEC11A, SEC14L1, SEC61B, SELENOH, SELENOP, SELENOT, SELENOW, SEMA3D, SEMA5A, SEMA6D, SERF2, SERINC1, SERP1, SERPINB1, SERPINE2, SERPINF1, SERPINH1, SERPINI1, SESN3, SFRP1, SGO2, SH2B3, SH2D3C, SH3BGR, SH3BGRL, SH3BGRL3, SH3BP5, SH3GLB1, SH3RF2, SHANK3, SHE, SHISA2, SIPA1L1, SIPA1L2, SLC12A2, SLC16A1, SLC18B1, SLC25A12, SLC25A4, SLC25A6, SLC2A3, SLC35G2, SLC38A1, SLC38A2, SLC39A6, SLC3A2, SLC43A3, SLC4A3, SLC75A1, SLC7A2, SLC8A1, SLFN5, SLIT2, SLIT3, SLITRK6, SMAD1, SMAGP, SMARCA1, SMARCD3, SMC2, SMC4, SMPX, SMS, SMURF2, SMYD1, SNAI2, SNCA, SNCG, SNRK, SNRPB, SNRPD1, SNRPD2, SNTA1, SOCS2, SOCS3, SOD2, SOD3, SORBS1, SORBS2, SORD, SOX11, SOX17, SOX18, SOX4, SOX6, SOX7, SOX9, SPAG7, SPARC, SPARCL1, SPEG, SPHKAP, SPINT2, SPON2, SPRED1, SPRY1, SPRY2, SQLE, SRGAP1, SRI, SRM, SRP14, SRPX, SRPX2, SRSF9, SSBP4, SSC5D, SSR2, SSR4, ST3GAL1, ST6GAL2, ST6GALNAC5, ST8SIA4, STAB1, STARD3NL, STARD4, STARD7, STAT1, STC1, STC2, STIM2, STING1, STK26, STK39, STMN1, STMN2, STMP1, STRBP, STRIP2, STT3B, STXBP6, SUB1, SULF1, SULF2, SULT1A1, SULT1C4, SVIL, SVIP, SWAP70, SYNE1, SYNE2, SYNGR1, SYNGR2, SYNPO2, SYNPO2L, SYT1, SYT4, TAB2, TAC1, TACC1, TACC2, TAGLN, TAGLN2, TALDO1, TANC1, TBCB, TBX18, TBX2, TBX3, TCAP, TCEA3, TCEAL4, TCF12, TCF21, TCF4, TCIM, TDO2, TEAD1, TECRL, TENT5A, TESC, TFPI, TFPI2, TGFB1, TGFB2, TGFBI, TGFBR2, TGM2, THBD, THBS1, THY1, TIE1, TIMP1, TIMP2, TIMP3, TIPE1, TK1, TKT, TLCD4, TLE4, TLN1, TLNRD1, TM4SF1, TM4SF18, TMA7, TMBIM6, TMED9, TMEM123, TMEM141, TMEM14B, TMEM165, TMEM204, TMEM245, TMEM255B, TMEM263, TMEM35A, TMEM47, TMEM50A, TMEM67, TMEM98, TMOD1, TMOD2, TMPO, TMSB10, TMSB15A, TMSB4X, TMX4, TNFAIP3, TNFAIP8, TNFRSF12A, TNFRSF19, TNFRSF1A, TNIK, TNNC1, TNNI1, TNNI3K, TNNT2, TNRC6B, TOP2A, TOP2B, TP53I11, TPI1, TPM1, TPM2, TPM3, TPM4, TPST2, TPX2, TRAF4, TRDN, TRIB2, TRIM24, TRIM54, TRIM55, TRIM63, TRIM8, TRPS1, TSC22D1, TSHZ1, TSHZ2, TSPAN13, TSPAN15, TSPAN18, TSPAN4, TSPAN5, TSPAN6, TSPAN7, TSPO, TTC3, TTN, TUBA1A, TUBA1B, TUBA1C, TUBA4A, TUBB, TUBB2A, TUBB4B, TUBB6, TUSC3, TWIST1, TXLNB, TXN, TXNDC17, TXNDC9, TXNIP, TYMS, U2AF1, UACA, UBA52, UBALD2, UBC, UBE2B, UBE2C, UBE2E1, UBE2E2, UBE2E3, UBE2H, UBE2J1, UBE2M, UBE2S, UBR3, UBR4, UCHL1, UFD1, UGCG, UGP2, UNC45B, UNC5B, UNC5C, UPP1, UQCR10, UQCRB, UQCRC2, USP11, USP13, USP28, UTRN, VASP, VAT1, VAV3, VCAM1, VCAN, VCL, VDAC2, VEGFA, VEGFB, VGF, VGLL4, VIM, VMP1, VPS29, VSTM2L, WAC, WDR1, WEE1, WFDC1, WNK1, WNK2, WNT5A, WT1, WWP1, WWTR1, XIRP1, XPO4, XPR1, XRCC5, YAP1, YBX3, YES1, YWHAB, YWHAG, YWHAH, YWHAZ, ZBTB44, ZCCHC24, ZEB1, ZEB2, ZFP36, ZFP36L1, ZKSCAN1, ZMAT3, ZNF106, ZNF704, ZNF706, ZNF827, ZWINT

Column: 41467_2023_36764_MOESM10_ESM.xls-1-gene
Caption: THY1, LUM, myofibroblasts (MYOZ2, MYL2), and valvular-like cells32–34 (SOX9, POSTN; Fig. 5g–i; Supplementary Data **7**)  Supplementary Data 7
Genes (1728): A2M, ABCA1, ABCA8, ABCC9, ABCE1, ABCG1, ABHD17A, ABHD18, ABLIM1, ABRACL, ACO2, ACOT11, ACOT13, ACOT9, ACTA2, ACTB, ACTC1, ACTG1, ACTN2, ACTN4, ACTR3, ADAM10, ADAM12, ADAM15, ADAM23, ADAMTS12, ADAMTS19, ADAMTS7, ADAMTS9, ADD3, ADGRA2, ADGRB2, ADGRF5, ADGRL2, ADGRL4, ADRM1, AEBP1, AFAP1L1, AFDN, AGL, AHCY, AHNAK, AKAP1, AKAP12, AKIRIN1, ALB, ALDOA, ALPK2, ALPK3, ANAPC16, ANGPT2, ANGPTL4, ANK2, ANK3, ANKH, ANKRD11, ANKRD50, ANP32E, ANTXR1, ANTXR2, ANXA1, ANXA11, ANXA2, ANXA3, ANXA5, ANXA6, AP1S1, AP1S2, AP2S1, APLN, APLNR, APLP2, APOBEC2, APOE, APOLD1, APP, APRT, ARF4, ARHGAP18, ARHGAP29, ARHGAP5, ARHGDIA, ARHGDIB, ARHGEF7, ARID3A, ARID5B, ARL2, ARL4C, ARL6IP1, ARL6IP5, ARMC9, ARPC1B, ARPC2, ARPC3, ARPC4, ARPC5, ARPC5L, ARRDC3, ASAH1, ASAP1, ASAP2, ASB2, ASPH, ASPM, ATAD2, ATOX1, ATP11A, ATP11C, ATP13A3, ATP1B1, ATP1B2, ATP1B3, ATP2A2, ATP2B1, ATP2B4, ATP5F1A, ATP5F1B, ATP5MC1, ATP5MC3, ATP5PF, ATP5PO, ATP6AP2, ATP6V0B, ATP6V0E1, ATP6V1E1, ATP6V1F, ATPAF1, ATXN1, B2M, B3GALT2, BAALC, BACE2, BAMBI, BASP1, BAX, BCAM, BCAP31, BCAR1, BCL10, BCL6B, BCL7C, BEX1, BGN, BID, BMP5, BMP7, BMPR1A, BNIP2, BNIP3, BNIP3L, BRI3, BTBD3, BTG2, BTG3, BZW1, BZW2, C11orf96, C12orf57, C12orf75, C14orf180, C1GALT1C1, C1QBP, C1QTNF6, C1orf105, C1orf21, C1orf54, C7, CA2, CACHD1, CACNA1C, CACNB2, CADM1, CADPS, CALCRL, CALD1, CALM1, CALM2, CALR, CALU, CAMK2D, CAMK4, CAP1, CAP2, CAPN2, CAPZA2, CARD8, CARHSP1, CASP4, CASZ1, CAV1, CAV2, CAVIN1, CAVIN3, CBX5, CBX6, CCDC102B, CCDC141, CCDC3, CCDC50, CCDC69, CCDC80, CCDC85B, CCL2, CCL21, CCN1, CCN2, CCNB1, CCNB2, CCND1, CCND2, CCT2, CCT3, CCT5, CCT8, CD109, CD276, CD34, CD36, CD40, CD44, CD47, CD55, CD63, CD81, CD9, CD93, CD99, CDC37, CDC42EP1, CDC42EP2, CDC42EP3, CDC42EP5, CDH11, CDH13, CDH19, CDH2, CDH5, CDK1, CDK17, CDK4, CDK6, CDKN1A, CDKN1C, CDKN2A, CDKN3, CEBPB, CEBPD, CELF1, CELF2, CEMIP2, CENPF, CENPK, CENPW, CFH, CFL1, CFL2, CFLAR, CGNL1, CHCHD10, CHCHD7, CHD4, CHD9, CHMP4B, CHPF, CHRM2, CHRM3, CHST15, CHSY1, CIRBP, CITED2, CITED4, CKM, CKMT2, CKS1B, CKS2, CLDN1, CLDN5, CLEC11A, CLEC14A, CLEC2B, CLIC1, CLIC4, CLTA, CLU, CMTM3, CMTM6, CMYA5, CNIH4, CNN1, CNN3, CNTFR, COL11A2, COL12A1, COL13A1, COL14A1, COL15A1, COL18A1, COL1A1, COL1A2, COL21A1, COL3A1, COL4A1, COL4A2, COL4A4, COL4A5, COL4A6, COL5A1, COL5A2, COL6A1, COL6A2, COL6A3, COL6A6, COL8A1, COL9A2, COL9A3, COLEC11, COMMD4, COPE, COPRS, COPS6, COQ8A, CORIN, CORO1B, CORO6, COTL1, COX14, COX17, COX5A, COX5B, COX7B, COX7C, COX8A, COXFA4, CPE, CPEB4, CPNE2, CPNE8, CPXM1, CPXM2, CRABP2, CREM, CRIM1, CRIP2, CRLS1, CRMP1, CRTAC1, CRTAP, CRYAB, CS, CSRP2, CSRP3, CST3, CSTB, CTNNA3, CTSB, CTSC, CTSD, CTSK, CTSL, CTSV, CTTN, CXADR, CXCL12, CXCL14, CXCR4, CXXC5, CYB5A, CYBA, CYBRD1, CYCS, CYP1B1, CYRIB, CYSLTR1, CYTL1, CYYR1, DACT3, DAD1, DAG1, DBN1, DCAF6, DCBLD2, DCN, DDAH2, DDIT4, DDOST, DDR2, DDX21, DEK, DENND5B, DGCR6, DGKD, DGKH, DGKI, DGUOK, DHRS7, DIAPH2, DIPK1B, DIXDC1, DKK1, DKK3, DLD, DLG1, DLK1, DLL4, DMD, DMKN, DNAJA1, DOCK4, DOCK6, DOK5, DPYSL2, DSP, DST, DSTN, DTYMK, DUSP1, DUSP5, DUSP6, DUT, DYNLT1, DYRK2, DYSF, EBF1, EBF2, ECHDC2, ECM1, ECSCR, EDIL3, EDNRA, EDNRB, EEF1A1, EEF1A2, EEF1B2, EEF2, EFEMP2, EFNA1, EFNA5, EFNB2, EFNB3, EGFL7, EGFR, EGR1, EGR2, EGR3, EHD3, EHD4, EIF1, EIF2S2, EIF3D, EIF3E, EIF3F, EIF3L, EIF4A1, EIF4A2, EIF4B, EIF4EBP1, EIF5, EIF5A, EMCN, EMILIN1, EMILIN2, EMP1, EMP2, EMP3, ENAH, ENDOD1, ENG, ENO1, ENO3, ENPEP, ENTPD1, ENTREP1, EPB41L3, EPHA3, EPS15, EPS8, ERBB2, ERBB4, ERG, ERP29, ESAM, ESM1, ETFB, ETS1, ETS2, EVA1B, EVL, EXOC3L1, EXOC3L2, EXT1, EZR, F2R, F2RL3, FABP3, FABP5, FAH, FAM107B, FAM110B, FAM171B, FAM20A, FAM229B, FAM241A, FAM43A, FARP1, FAT1, FBLIM1, FBLN1, FBLN2, FBN1, FBN2, FBXO32, FBXO40, FBXW7, FCGRT, FDFT1, FDPS, FGF12, FGF13, FHL1, FHL2, FHOD3, FIGN, FILIP1, FITM1, FJX1, FKBP1A, FLI1, FLNC, FLT1, FMNL2, FN1, FOS, FOXC1, FOXO1, FOXP1, FPGT-TNNI3K, FREM1, FREM2, FRMD3, FRMD4A, FRZB, FSCN1, FSTL1, FTH1, FTL, FUOM, FUT8, FXYD1, FXYD5, FXYD6, FZD1, FZD4, G0S2, G3BP1, GAB1, GADD45A, GADD45B, GALNT2, GAMT, GAP43, GAPDH, GAS6, GAS7, GASK1B, GATA4, GATA6, GBE1, GBP2, GBP4, GCLM, GDF15, GFOD1, GGH, GIMAP4, GJA1, GJA3, GJA4, GLIPR2, GLRX, GMDS, GMFG, GMNN, GMPR, GNAI1, GNAI2, GNAI3, GNAS, GNG11, GNG12, GNG5, GOT1, GOT2, GPC1, GPC3, GPM6B, GPR4, GPRIN3, GPX1, GPX4, GRN, GSN, GSTM3, GSTO1, GSTP1, GUCY1A1, GUCY1A2, GUCY1B1, GUK1, GULP1, GYG1, GYPC, H2AJ, H2AZ1, H3-3A, H3-3B, H4C3, HACD1, HADHB, HAGH, HAND1, HAND2, HAPLN1, HAS2, HBEGF, HDDC2, HDLBP, HECW2, HELLS, HEPH, HES1, HES4, HEXB, HEY1, HGF, HHATL, HHEX, HIF3A, HIGD1A, HINT1, HIPK2, HIPK3, HLA-A, HLA-B, HLA-C, HLA-DPB1, HLA-E, HLX, HM13, HMGA2, HMGB1, HMGB2, HMGB3, HMGN1, HMGN2, HMGN3, HMOX2, HNMT, HNRNPA1, HNRNPF, HOMER1, HOMER2, HOMER3, HOPX, HRAS, HRC, HS2ST1, HS3ST1, HS3ST3B1, HSDL2, HSP90AB1, HSP90B1, HSPA8, HSPB1, HSPB3, HSPB7, HSPG2, HTRA1, HYAL2, ICAM2, ID1, ID2, ID3, ID4, IER2, IER3, IER5L, IFI16, IFI27L2, IFI6, IFIT3, IFITM2, IFITM3, IGF2, IGFBP2, IGFBP3, IGFBP4, IGFBP5, IGFBP7, IL11RA, IL1R1, IL32, IL33, IL3RA, IL4R, IL6ST, ILF2, INKA1, INO80C, INPP4B, INTS6L, IPO11, IQGAP1, IQGAP2, IRF2BP2, IRX4, ISG15, ISLR, ISYNA1, ITGA1, ITGA11, ITGA2, ITGA5, ITGA6, ITGA8, ITGAV, ITGB1BP2, ITGB5, ITM2A, ITM2B, ITM2C, ITPR3, ITPRID2, ITSN2, IVNS1ABP, JAG1, JAG2, JCAD, JPH2, JPT1, JUN, JUNB, JUND, KANK2, KANK3, KAT6B, KAZN, KCNH2, KCNJ2, KCNK1, KCNK6, KCNN2, KCNN3, KCNQ5, KCTD12, KDELR1, KDM6A, KDR, KIAA0232, KIDINS220, KIF13A, KIF20B, KIF21A, KIF26B, KIF5B, KITLG, KLF2, KLF3, KLF6, KLHL24, KLHL4, KLHL41, KPNA2, KRT18, KRT8, KTN1, LAMA2, LAMA4, LAMB2, LAMC1, LAMP2, LAMTOR1, LAPTM4A, LAPTM4B, LAPTM5, LBH, LDB2, LDB3, LDHA, LDHB, LGALS1, LGALS3, LGALS3BP, LGI2, LGR4, LHFPL2, LHFPL6, LHX2, LIFR, LIMA1, LIMCH1, LIMD2, LIMS1, LIMS2, LITAF, LMBR1, LMNA, LMNB1, LMO2, LMO4, LMO7, LNPEP, LOXL1, LOXL2, LPAR6, LRP1, LRP10, LRRC10, LRRC17, LRRC39, LRRC49, LRRC8C, LRRN3, LSAMP, LSM3, LTBP1, LTBP3, LTBP4, LUM, LUZP1, LXN, LY6E, LYN, LYPLA1, LYRM4, LYSMD2, LYVE1, MACF1, MACROH2A1, MAD2L1, MAF, MAFB, MAGED1, MAGED2, MALL, MAN1C1, MANF, MAP1B, MAP1LC3A, MAP1S, MAP2K1, MAP3K1, MAP3K11, MAP3K20, MAP4K4, MARCKS, MARCKSL1, MASP1, MAT2A, MATN2, MB, MBNL1, MCAM, MCC, MDH1, MDK, MECOM, MEF2A, MEF2C, MEST, METRN, MEX3A, MFAP2, MFAP4, MGP, MGST1, MGST2, MGST3, MICAL2, MIF, MINDY2, MITF, MKRN1, MLEC, MLF1, MLIP, MLLT1, MLLT11, MMP1, MMP14, MMP15, MMP2, MMP9, MMRN2, MOAP1, MOB3B, MOSPD1, MOXD1, MPC2, MPDZ, MPG, MPV17, MRAS, MRC2, MRPL15, MRPL33, MRPL52, MRPS6, MSI2, MSL3, MSN, MSRB3, MT-ATP6, MT-CO1, MT-CO2, MT-CO3, MT-CYB, MT-ND1, MT-ND2, MT-ND3, MT-ND4, MT-ND4L, MT-ND5, MT-ND6, MTFR1L, MTSS1, MTURN, MTUS1, MTUS2, MYBPC3, MYCBP2, MYCT1, MYDGF, MYH10, MYH6, MYH7, MYH7B, MYH9, MYL12A, MYL12B, MYL2, MYL3, MYL4, MYL6, MYL7, MYL9, MYLIP, MYLK, MYO10, MYO1D, MYO1E, MYO6, MYOCD, MYOM1, MYOZ2, MZT2A, NAA10, NAP1L1, NARF, NASP, NAV1, NBL1, NBPF10, NCAM1, NCK2, NDRG1, NDRG2, NDRG4, NDST1, NDUFA5, NDUFB5, NDUFS1, NDUFS6, NDUFV2, NEBL, NEDD9, NEK6, NEK7, NES, NETO2, NEXN, NFE2L1, NFIA, NFIB, NFKBIA, NGFR, NHERF2, NIBAN1, NICOL1, NID1, NID2, NIPSNAP2, NKD2, NKX2-5, NLGN4X, NME1, NNT, NOL4L, NOP10, NOP53, NOS3, NOSTRIN, NOTCH2, NOVA2, NPC2, NPDC1, NPM1, NPNT, NPTN, NPW, NPY1R, NQO1, NR2F2, NR4A1, NR4A2, NR5A2, NREP, NRGN, NRP2, NT5E, NTAN1, NTM, NTRK2, NTS, NUCKS1, NUCLEOLIN, NUDT1, NUDT14, NUDT4, NUSAP1, OBSCN, OBSL1, OCIAD2, ODC1, OIT3, OLFML3, OPTN, ORC6, OSBPL10, OSBPL1A, OST4, P4HA1, P4HA2, P4HB, PAFAH1B3, PAG1, PAK2, PALD1, PALLD, PALM2AKAP2, PAM, PARD6B, PARVB, PBX1, PBX3, PCBD1, PCDH12, PCDH17, PCDH18, PCDH20, PCDH7, PCDH9, PCLAF, PCNA, PCOLCE, PCSK6, PDE4DIP, PDGFA, PDGFB, PDGFD, PDGFRA, PDGFRB, PDHA1, PDIA3, PDIA6, PDK1, PDK4, PDLIM1, PDLIM3, PDLIM4, PDLIM5, PDZRN3, PEA15, PEBP1, PEG10, PELO, PERP, PFDN2, PFDN5, PFKM, PFKP, PFN1, PGAM2, PGAP1, PGK1, PGLS, PGM1, PGM2L1, PGRMC1, PGRMC2, PHACTR2, PHB2, PHGDH, PHKB, PHLDA1, PHLDA2, PHTF2, PIEZO2, PIK3C2A, PIK3R1, PIM3, PITPNC1, PKIA, PKIB, PKIG, PKM, PKP2, PLAC9, PLAGL1, PLAT, PLAUR, PLCXD3, PLD3, PLEKHA1, PLEKHG1, PLEKHO1, PLIN2, PLK2, PLN, PLOD2, PLP2, PLPP1, PLPP2, PLPP3, PLS3, PLTP, PLVAP, PLXDC2, PLXNA2, PLXNB2, PLXND1, PMEPA1, PNP, PNRC1, PODXL, POLR2L, POMP, PON2, POPDC1, POPDC2, POSTN, PPDPF, PPIA, PPIB, PPIC, PPM1F, PPM1K, PPP1R12B, PPP1R14A, PPP1R14B, PPP1R14C, PPP1R15A, PPP1R16A, PPP1R18, PPP1R1A, PPP1R3A, PPP1R3B, PPP1R9A, PPP2R2A, PPP2R3A, PPP2R3B, PRC1, PRCP, PRDM1, PRDX1, PRDX2, PRDX4, PRELID1, PREX1, PRICKLE1, PRKAA2, PRKCB, PRKCH, PRKD2, PRKG1, PRMT1, PRNP, PROCR, PROX1, PRRX1, PRSS23, PRSS35, PSAP, PSD3, PSMA3, PSMA4, PSMA7, PSMB1, PSMC4, PSMD7, PSMD8, PTEN, PTGDS, PTGFRN, PTGR3, PTK2, PTMA, PTMS, PTN, PTP4A3, PTPN4, PTPRB, PTPRD, PTPRE, PTPRK, PTPRM, PTPRS, PTS, PTTG1, PTTG1IP, PWWP3B, PXDN, QKI, QPRT, QSOX1, RAB11A, RAB13, RAB27B, RAB32, RAB34, RAB38, RAB3IP, RAB5C, RABAC1, RAC1, RACK1, RAD21, RALA, RAMP1, RAMP2, RANBP1, RAP1B, RAP2A, RAP2B, RAPGEF2, RAPGEF5, RASAL2, RASGRP3, RASIP1, RASSF2, RASSF4, RBFOX1, RBM20, RBM24, RBM3, RBM38, RBMS3, RBP1, RBP7, RBPMS, RBPMS2, RCAN2, RCN1, RCN2, RDX, REEP1, REEP5, RER1, RFLNB, RGL2, RGS10, RGS16, RGS2, RGS3, RGS4, RGS5, RHOA, RHOC, RHOQ, RIN2, RNASE1, RND3, RNF115, RNF150, RNF207, RNF24, RNF7, ROBO1, RORA, RPGR, RPL10, RPL10A, RPL11, RPL12, RPL13, RPL13A, RPL14, RPL15, RPL18, RPL18A, RPL19, RPL27A, RPL28, RPL29, RPL3, RPL30, RPL31, RPL32, RPL34, RPL35, RPL36, RPL37, RPL38, RPL5, RPL6, RPL7, RPL7A, RPLP0, RPLP2, RPN2, RPS11, RPS12, RPS14, RPS15, RPS15A, RPS19, RPS2, RPS21, RPS25, RPS26, RPS27, RPS27L, RPS3, RPS3A, RPS4X, RPS5, RPS6, RPS6KA2, RPS7, RPS8, RPS9, RRAD, RRAS, RRBP1, RRM1, RRM2, RTL8B, RTL8C, RTN4, RUNX1T1, RYR2, S100A10, S100A11, S100A13, S100A16, S100A4, S100A6, S100B, S1PR1, SAMTOR, SASH1, SAT1, SAV1, SBDS, SCAMP5, SCARB2, SCARF1, SCN3B, SCPEP1, SDC2, SDC3, SDCBP, SDHA, SEC11A, SEC14L1, SEC61B, SELENOH, SELENOP, SELENOT, SELENOW, SEMA3D, SEMA5A, SEMA6D, SERF2, SERINC1, SERP1, SERPINB1, SERPINE2, SERPINF1, SERPINH1, SERPINI1, SESN3, SFRP1, SGO2, SH2B3, SH2D3C, SH3BGR, SH3BGRL, SH3BGRL3, SH3BP5, SH3GLB1, SH3RF2, SHANK3, SHE, SHISA2, SIPA1L1, SIPA1L2, SLC12A2, SLC16A1, SLC18B1, SLC25A12, SLC25A4, SLC25A6, SLC2A3, SLC35G2, SLC38A1, SLC38A2, SLC39A6, SLC3A2, SLC43A3, SLC4A3, SLC75A1, SLC7A2, SLC8A1, SLFN5, SLIT2, SLIT3, SLITRK6, SMAD1, SMAGP, SMARCA1, SMARCD3, SMC2, SMC4, SMPX, SMS, SMURF2, SMYD1, SNAI2, SNCA, SNCG, SNRK, SNRPB, SNRPD1, SNRPD2, SNTA1, SOCS2, SOCS3, SOD2, SOD3, SORBS1, SORBS2, SORD, SOX11, SOX17, SOX18, SOX4, SOX6, SOX7, SOX9, SPAG7, SPARC, SPARCL1, SPEG, SPHKAP, SPINT2, SPON2, SPRED1, SPRY1, SPRY2, SQLE, SRGAP1, SRI, SRM, SRP14, SRPX, SRPX2, SRSF9, SSBP4, SSC5D, SSR2, SSR4, ST3GAL1, ST6GAL2, ST6GALNAC5, ST8SIA4, STAB1, STARD3NL, STARD4, STARD7, STAT1, STC1, STC2, STIM2, STING1, STK26, STK39, STMN1, STMN2, STMP1, STRBP, STRIP2, STT3B, STXBP6, SUB1, SULF1, SULF2, SULT1A1, SULT1C4, SVIL, SVIP, SWAP70, SYNE1, SYNE2, SYNGR1, SYNGR2, SYNPO2, SYNPO2L, SYT1, SYT4, TAB2, TAC1, TACC1, TACC2, TAGLN, TAGLN2, TALDO1, TANC1, TBCB, TBX18, TBX2, TBX3, TCAP, TCEA3, TCEAL4, TCF12, TCF21, TCF4, TCIM, TDO2, TEAD1, TECRL, TENT5A, TESC, TFPI, TFPI2, TGFB1, TGFB2, TGFBI, TGFBR2, TGM2, THBD, THBS1, THY1, TIE1, TIMP1, TIMP2, TIMP3, TIPE1, TK1, TKT, TLCD4, TLE4, TLN1, TLNRD1, TM4SF1, TM4SF18, TMA7, TMBIM6, TMED9, TMEM123, TMEM141, TMEM14B, TMEM165, TMEM204, TMEM245, TMEM255B, TMEM263, TMEM35A, TMEM47, TMEM50A, TMEM67, TMEM98, TMOD1, TMOD2, TMPO, TMSB10, TMSB15A, TMSB4X, TMX4, TNFAIP3, TNFAIP8, TNFRSF12A, TNFRSF19, TNFRSF1A, TNIK, TNNC1, TNNI1, TNNI3K, TNNT2, TNRC6B, TOP2A, TOP2B, TP53I11, TPI1, TPM1, TPM2, TPM3, TPM4, TPST2, TPX2, TRAF4, TRDN, TRIB2, TRIM24, TRIM54, TRIM55, TRIM63, TRIM8, TRPS1, TSC22D1, TSHZ1, TSHZ2, TSPAN13, TSPAN15, TSPAN18, TSPAN4, TSPAN5, TSPAN6, TSPAN7, TSPO, TTC3, TTN, TUBA1A, TUBA1B, TUBA1C, TUBA4A, TUBB, TUBB2A, TUBB4B, TUBB6, TUSC3, TWIST1, TXLNB, TXN, TXNDC17, TXNDC9, TXNIP, TYMS, U2AF1, UACA, UBA52, UBALD2, UBC, UBE2B, UBE2C, UBE2E1, UBE2E2, UBE2E3, UBE2H, UBE2J1, UBE2M, UBE2S, UBR3, UBR4, UCHL1, UFD1, UGCG, UGP2, UNC45B, UNC5B, UNC5C, UPP1, UQCR10, UQCRB, UQCRC2, USP11, USP13, USP28, UTRN, VASP, VAT1, VAV3, VCAM1, VCAN, VCL, VDAC2, VEGFA, VEGFB, VGF, VGLL4, VIM, VMP1, VPS29, VSTM2L, WAC, WDR1, WEE1, WFDC1, WNK1, WNK2, WNT5A, WT1, WWP1, WWTR1, XIRP1, XPO4, XPR1, XRCC5, YAP1, YBX3, YES1, YWHAB, YWHAG, YWHAH, YWHAZ, ZBTB44, ZCCHC24, ZEB1, ZEB2, ZFP36, ZFP36L1, ZKSCAN1, ZMAT3, ZNF106, ZNF704, ZNF706, ZNF827, ZWINT
